Paper: PMC9092493
Source: Rummagene, which extracts columns of genes from supplementary tables. Genes are given as human symbols even where the study used another organism, and not in the table's order.

Column: fbioe-10-751291.nxml--Head_and_Neck_Segment_Mass_M_kg
Caption: Maganaris et al., 2001. The values set for the three parameters are given in **Table 3**  Model parameter values for segmental mass (M), disc stiffness (DS), and muscle strength (MS)Segment(Estimated from AnyBody Standing Model, AMMR version 2.2.3)(Yoganandan et al. 2001)C0C1C2C3C4C5C6C7
Genes (6): C3, C7, C2, C5, C6, C4A
